Paper: PMC11800831
Gene lists read by software from the paper's tables and supplementary files (Rummagene). Names were converted to human gene symbols, whatever the organism studied; row order is not kept.

Column: v1.xml-Table_2-Implicated_gene
Genes (6): ADGRL2 CEACAM5 ITGB1 PFN2 RIMBP2 ZFAT
